Paper: PMC8290129
Source: Rummagene, which extracts columns of genes from supplementary tables. Genes are given as human symbols even where the study used another organism, and not in the table's order.

Column: fphys-12-615175.nxml--Genes
Caption: these aspects further. Genes that have been associated with BAV aortopathy are summarized in **Table 1**  Summary of genes associated with BAV aortopathyACTA2SMAD6NOTCH1ROB04GatA5TGFBR1/2FBN1ADAMTSL1ADAMTS-4NOS3chromosomes 18q, 5q, and 13q
Genes (6): ACTA2, ADAMTSL1, FBN1, NOS3, NOTCH1, SMAD6
